Source: Rummagene, which extracts columns of genes from supplementary tables. Genes are given as human symbols even where the study used another organism, and not in the table's order.

Genes (15): UGT1A9, CYP2C8, CYP2B6, CYP3A4, CYP2C19, UGT1A4, UGT1A1, CYP1B1, UGT1A6, CYP1A1, UGT2B7, UGT1A8, UGT1A7, CYP1A2, UGT1A3
Column: pharmaceutics-13-02193.nxml--Enzyme
Caption: combination of DPV and MIC for different CYP and UGT enzymes are shown in **Table 2**  The IC50 values of positive inhibitors, DPV, MIC and the combination of DPV and MIC for the inhibition of CYP and UGT enzymes using a single substrate approach. The in vivo inhibition potential was predicted for DPV and MIC from the IC50 values. Data are presented as the mean of two biological replicatesDPVCYP1A1CYP1A2CYP1B1CYP2B6CYP2C8CYP2C19CYP3A4UGT1A1UGT1A3UGT1A4UGT1A6UGT1A7UGT1A8UGT1A9UGT2B7

Paper: PMC8706783
